Paper: PMC3810012
Gene lists read by software from the paper's tables and supplementary files (Rummagene). Names were converted to human gene symbols, whatever the organism studied; row order is not kept.

Column: v1.xml-Table_2-Abbrevia-tion
Genes (11): FGFR1, KL, FGF23, SLC34A3, GALNT3, DMP1, SLC34A1, NHERF1, NF1, SAMD9, NF2

Column: v1.xml-Table_2-Unnamed_5
Genes (14): PTH1R, GALNT3, SLC34A3, FGF23, FGFR1, GNAS, KL, PHEX, NF2, FGFR3, NF1, SLC34A2, DMP1, SAMD9
